Source: Rummagene, which extracts columns of genes from supplementary tables. Genes are given as human symbols even where the study used another organism, and not in the table's order.

Genes (82): RFPL4A, GADD45B, TMEM160, VCX3B, H2AC17, MBD3L2B, STK17B, CNFN, MDM2, SH3D19, H4C12, PRAMEF5, H3C12, H2BC21, H2BC12, RPS3A, FTH1, H2BC17, TRIM49D1, PMAIP1, H4C11, THAP12, TRIM43B, FBXW7, TGFBR3L, ZNF208, RDH10, AKAP17A, PAGE1, H2BC9, ZNF596, VCY1B, PRAMEF4, FOSB, VCY, PRAMEF9, GADD45A, CPM, C19orf81, PARP16, SLC34A2, VCX2, COPRS, H2AC6, H2AC18, APOE, PRAMEF15, DBR1, MED26, IRAG2, PRAMEF6, H2AC19, SULF2, IFNGR2, MAP1B, TSPY1, CT45A10, VCX, TRIM43, BEST1, TRIM49, RFPL2, H2BC11, ARC, H3Y1, VCX3A, TMEM107, TRIM49D2, ID2, MBD3L2, LRP6, ARHGAP10, RHOXF1, CYP51A1, UBE2S, BTG1, GDF15, CT45A1, B2M, NPTX2, H2BC5, PRAMEF14
Column: pbio.3001682.s004.xlsx-deseq_TypeIIIvsE4_up-Unnamed_1
Caption: **S4 Data**  All differentially regulated genes/TEs identified in this study.(XLSX)  Click here for additional data file

Genes (695): H2BC12L, AMELY, FATE1, GAL3ST1, ACTL7B, MYBPC2, BBS7, DUSP15, KRTAP12-3, SCRT2, ST8SIA1, FAM246A, WIPI1, SAA2, TNFSF13B, ZNF354C, LOC102724200, EDARADD, NKAIN3, MAPK11, RIMBP3, KRTAP10-6, NALF2, OSM, SLC17A9, SPIB, MPP7, BICDL2, HNRNPA1L2, TRIM66, MMP9, C4orf33, CLDN5, UBASH3A, CD82, COL4A6, GBX1, XPNPEP2, DAB1, CDKAL1, DUSP9, ARHGEF38, ERH, OLIG1, POU5F1B, CCL23, H2BW1, NLGN3, IGLL5, CRYBB3, BIK, TMPRSS6, MAGEA9B, DEFB124, KRTAP10-2, ALPI, LMNTD1, SNX32, SIK1, SYVN1, IRS4, PLA2G6, AMY2B, ACSL4, USP27X, KRTAP10-7, SEC14L6, ASAH2, IFT74, CCDC188, MFAP4, DNAJB7, FBXW11, ATP5MGL, AK7, PPP1R2B, ANGPT2, CEACAM16, TSSK2, ABCC3, GSC2, RHCE, FAM236C, PDZD4, CLDN9, RIMBP3B, CACNA1A, KRTAP10-4, MPPED1, RAB6C, SLC35G4, PNCK, THNSL1, OPN1MW2, SPIN2A, SSX5, GPR173, UPB1, SBNO2, MAGEA8, TUBB3, BIRC7, COL6A2, CHRNA4, TMA7B, SLC35G6, CAMK1, FAM236B, ADRA1D, MLC1, NCF4, TP53TG3F, PPIAL4F, LSP1, SEZ6, ASAH2B, AXL, TBX1, CFP, CHMP4B, CSNK2A3, SSTR4, FAM227B, CIMIP2A, ETV3L, PCDH11Y, EMID1, CCN5, SMAD9, COL15A1, GDF5, ATP2B3, CT47A3, GRAMD4, KRTAP10-11, TMEM74B, TMEM8B, NKX2-2, TBC1D3G, CRYBB2, P2RX6, FOXO4, ERMARD, TGIF2LY, MAGEA4, FMO2, NR0B1, AVP, CDH4, TMEM191C, SEMA4C, CRYBA4, TMEM187, GAS2, ACR, UQCRHL, CCDC69, PLEKHH2, MT1F, RNF215, ACOT9, KYAT3, LKAAEAR1, NRK, ENTPD5, NLRP2B, PTTG2, KLHDC7B, SLC2A14, NOG, GAB4, TCTN1, ZCWPW2, SLC44A4, MS4A4E, SPATA1, IDO1, CIITA, USP6, DMRTC1, TAFA5, CLEC2D, DENND6B, OCSTAMP, VPREB1, LRRC3, TMSB4Y, KRTAP12-2, OPN1MW3, IGLL1, MIOX, EDDM13, SMIM10L2B, KIRREL2, CFAP57, TBC1D3B, ZNF223, LRRC37A3, GATA1, MYL9, FAM47C, LYLDT1, CENPVL2, ANGPTL8, SETSIP, IL2RB, ANP32D, TOMM20L, TP53TG3E, XKRX, NHSL2, TBC1D3, RAB29, PRRG3, UMODL1, POTEI, CGB2, SHANK3, FUT5, RAX2, UPK3A, PPIAL4H, FAM110A, SRPX2, ZNF674, ZSCAN5C, SATL1, SCARF2, CA5B, DNAAF4, MAP1LC3B2, LGI4, ZBTB20, CT47A6, NFKBID, OPN1LW, NFAM1, RAB27A, TAF11L14, SULT1A2, TP53TG5, RTL6, KCNJ15, FXYD1, RPEL1, AR, LRRC74B, IMPACT, F2RL3, LIMS4, FOXO6, DGKG, TGM2, TEX13A, CETN3, ZNF579, SLC16A8, CC2D2B, FBXW10B, ARHGAP40, KRTAP10-12, SH3GLB2, TMEM65, TADA1, SLC16A9, RAB18, GK, ZNF385C, ATAD3A, TMEM191B, CT47A1, SEC14L5, OLIG2, CRYAA, CD99L2, SYN1, HSFX1, TMEM59L, CLDN11, PRPS1L1, GYG2, ZBTB6, C11orf65, KRTAP12-4, SPATA25, KLK9, SPEF1, FRY, EVA1C, AP1S3, ERAS, DNAL4, CT47A5, SLC35G3, CDK20, CYP2D6, SEMA3E, SBK3, RFX4, UCN, JPH2, RNF225, MAML3, TEX13B, STARD8, FBXO38, ITIH6, UBE2L5, CLDN14, SSTR2, NAALADL1, ALG1L2, SLC2A4RG, TBC1D3F, FAM86B2, GALR3, HES7, LHFPL3, SYNE4, PWWP4, NKAIN4, PGAM4, HLA-G, APLN, TFAP4, LRRC45, TMSB15B, NANOGP8, ANKRD55, WAS, SOX10, RASD2, PLA2G3, C5orf63, PPIAL4A, LMTK3, HEATR3, C20orf144, KCNE5, CALB1, HDAC10, FNDC11, GGTLC1, KCTD17, ZNF439, GLUD2, RPS4Y2, GATA5, CXorf38, BRSK1, FRMD5, TEKTIP1, GGTLC3, MYH7B, C12orf56, PNMA8B, EVPL, DNAJC28, TUBA1A, ZNF333, GJD3, GGTLC2, KALRN, H2AC7, TBC1D3I, TCEAL3, DLX3, TMEM106B, SOX3, IRGC, RSPO4, WNT7B, PDGFB, TTC8, MID1IP1, ACTC1, SSX7, HBE1, CORO1A, MT3, RAB12, CHRNG, CSNK1A1L, ETNPPL, KANTR, WFDC3, RBPJL, ABHD16B, SLC4A1, CACNA1I, ANKRD60, CACNG7, PCYT1B, FKBP1C, RAI2, ARHGAP4, EVI5L, ZC3H11B, BGN, EIF5AL1, SAMD10, SHISAL1, H3-5, FUT6, EBF1, IL17REL, LRRCC1, PNMA6A, RIPPLY1, CATSPERH, KIF4B, ATAD3C, WBP2NL, MAMLD1, KLF15, EPB41L3, SULT1A1, GJB1, SYSRN, POTEJ, NIBAN3, MT1A, PPP1R16B, PPP1R3F, DCPH1, ARVCF, NFXL1, KRTAP10-10, KRT80, BHLHE23, OAF, ZNF865, NKPD1, FRMPD3, TBC1D3K, TTLL8, CYP27C1, TBC1D3C, FAM246B, MAP3K10, AKR7A3, GARIN5B, TGFB2, CACNG6, KLK14, SOX6, CCDC92, LRRN4, KRTAP10-3, DYNLT4, SP100, MAMDC4, PAX1, PAQR8, ANO8, CCDC106, VSTM2L, CPT1B, ZBTB14, TNFRSF6B, LYST, CDH2, SGPP2, PABPC3, SHISA8, RIMBP3C, MPP1, C5AR2, TBC1D3E, SASH3, RENBP, KRTAP10-5, C19orf85, PNPLA5, ARR3, MCTS2, DUX4, INTS6L, NPTXR, CT47A2, HEPACAM, HSFX2, SBK2, TTYH1, RARB, SHANK1, PRG4, PPIAL4G, GFRA4, ME2, CENPVL3, TSPEAR, NMNAT3, ELFN2, PODN, MRPS27, TF, EIF2S3B, ASMT, PEX3, LDAH, AZU1, HEPN1, SCLT1, EPHB4, ENGASE, APOH, SACK1C, IGFALS, CCM2L, MAGEB17, MAGEA9, NKX2-4, PABPC1L, RAB6D, AVPR2, ZDHHC8, MT1M, PCDHB6, TLCD4-RWDD3, CT47A11, ZSWIM9, TSEN2, SH3BP1, CCDC194, DNALI1, NPIPA2, TFF3, CUL9, DRICH1, TBC1D3D, PSORS1C2, MAGEE1, GNG13, ZFP92, FAM236A, COL6A1, CHST5, SLC38A5, ZFYVE28, PPP1R3D, LOC102724334, RTL5, IL9R, RGS11, SRMS, ZNF763, COPG2, CCDC17, MMAA, PARVB, MERTK, ZDHHC21, GPR119, TNFRSF13C, CSF2RB, CENPVL1, H3C13, KRTAP10-8, CIMAP1B, IFT122, LGALS2, CCL28, PGBD2, HSFX3, GNRH2, SELENOO, NPBWR2, PCDH15, LIME1, CTSZ, PTGR3, OPN1MW, SOWAHD, BNC2, FXYD7, FA2H, H1-3, MSH5, SAA2-SAA4, FHOD1, HELZ2, PTGIR, RAB33A, RBM45, TMEM89, TUBGCP5, OPRL1, RGL4, PPIAL4E, LRFN1, CDC42EP5, USP40, PNMA6F, NOBOX, MT1H, ZNF221, YPEL4, SMIM45, CREB3L1, TFF1, CYTH4, SSTR3, CST1, PCSK4, LOC102724652, FAM86B1, CHRNB3, ZNF816-ZNF321P, ASPDH, RTN4IP1, SOX18, YIPF7, ITGB2, RTL8B, KRTAP23-1, P2RY4, LIMS3, PTK6, OGFRL1, TRABD2A, TCEANC, TTC39B, FADS2, LRRK1, CTXN1, KCNAB3, EBF4, SEPTIN6, NACA2, MGAT3, FAM236D, LRRC75B, RNF39, ADGRG2, DHFR2, FOXS1, BTN1A1, PROB1, RIMS3, HAS1, CD209, TBC1D3H, HORMAD2, B3GALT9, C22orf15, DSE, UNCX, OR7C1, PCP2, SRGAP3, SEPTIN5, UCHL5, HRH3, KRTAP10-1, CCDC175, KCNJ4, CLTCL1, TSEN15, ARHGAP6, HAVCR2, CDH22, MT1HL1, HNRNPA1L3, MCCD1, RBBP8NL, GPR160, C20orf204, ERN2, LRRC37B, NTSR1, TAGAP, KRTAP12-1, C5AR1, KRTAP10-9, H2BC10, FGF23, P2RY8, SPDYE2B, MYT1, CCDC22, PBLD, ZNF784, KLHL22, RPL22L1, GPER1, C20orf141, IL11, DOK5, RWDD3, SIGLEC15, CT47A9, DOK4, CXCR3, PANX2
Column: pbio.3001682.s004.xlsx-deseq_TypeIIIvsE4_dn-Type_III_arrested_versus_E4_down-regulated
Caption: **S4 Data**  All differentially regulated genes/TEs identified in this study.(XLSX)  Click here for additional data file

Genes (697): CT47A2, RGS11, FRMD5, SLC16A9, KLHDC7B, CCN5, SEC14L5, ACTL7B, ASPDH, KYAT3, SPIN2A, HSFX3, LIME1, EVI5L, UCN, APLN, SYVN1, C20orf204, GGTLC2, GNG13, LHFPL3, SLC38A5, F2RL3, CDH22, H3-5, SH3GLB2, OAF, ABHD16B, TGIF2LY, RSPO4, CIMAP1B, FOXO4, GGTLC1, SPIB, CLDN14, TOMM20L, GJB1, TTC39B, FAM236C, HEPN1, FXYD7, C11orf65, SSX7, TSSK2, IRGC, OPRL1, FAM236D, PPIAL4E, TMEM8B, RASD2, ARR3, ME2, KCNE5, C19orf85, SP100, ZCWPW2, ZNF784, ZNF439, DENND6B, TP53TG3F, SEZ6, AMY2B, SRMS, TBC1D3, TP53TG5, GARIN5B, TP53TG3E, ITIH6, TNFSF13B, LRRC45, TBC1D3G, CSNK2A3, RPL22L1, NANOGP8, WIPI1, KCNJ15, C20orf144, PEX3, CDH4, UQCRHL, RNF225, DHFR2, APOH, PNPLA5, SLC4A1, KCNAB3, PTTG2, MPP1, ZNF579, MAPK11, CACNA1I, FUT5, USP6, PCSK4, C5AR1, LKAAEAR1, MRPS27, MFAP4, ETNPPL, TMSB15B, RAB12, FBXW10B, LYLDT1, OPN1MW3, BRSK1, PABPC3, SSTR3, KLK9, CT47A9, RAI2, MCCD1, WNT7B, BTN1A1, CTXN1, IGFALS, TBC1D3B, NACA2, OPN1LW, TUBB3, KRTAP10-5, DNALI1, RAX2, BHLHE23, CHRNA4, TADA1, CREB3L1, SLC2A4RG, LRRCC1, CYTH4, MT1HL1, CLDN11, VSTM2L, CCDC92, MT1H, HRH3, TEX13B, GAB4, DAB1, CYP2D6, NFKBID, MYH7B, CRYAA, PNMA8B, MGAT3, EDARADD, TSPEAR, SBK2, ATP2B3, TLCD4-RWDD3, ZNF763, CDKAL1, LRFN1, SLC35G6, SEMA3E, STARD8, PPP1R2B, OPN1MW, EPB41L3, SAMD10, TTC8, PSORS1C2, CDC42EP5, NPBWR2, KRTAP10-8, TUBGCP5, AZU1, CC2D2B, ATP5MGL, TMPRSS6, SLC35G4, CFP, GFRA4, FAM86B2, ALG1L2, AR, SEPTIN5, KRTAP10-2, CYP27C1, COL6A1, FUT6, SRGAP3, ERAS, UPB1, C22orf15, SEPTIN6, CPT1B, TFAP4, SHISAL1, NMNAT3, TBC1D3K, ZBTB20, PGAM4, NKX2-4, ANKRD60, MAGEA9, LRRC37B, SGPP2, CHST5, NIBAN3, CTSZ, MMP9, SAA2, EVPL, FXYD1, MSH5, CENPVL1, USP27X, RIMBP3, MT1M, ZNF674, HEATR3, RARB, MT3, OGFRL1, GJD3, ST8SIA1, ZFP92, HLA-G, SPDYE2B, UBE2L5, MYT1, H1-3, PCDH11Y, ALPI, H2BC12L, CDH2, PGBD2, ETV3L, GATA5, PARVB, MMAA, CCL28, SHISA8, KRTAP12-3, ENTPD5, GPR119, KRT80, TAGAP, TFF1, ABCC3, YPEL4, MYBPC2, C5orf63, NR0B1, BIK, TRIM66, KRTAP10-7, TMEM65, RTL5, RPEL1, FGF23, SMIM10L2B, IL9R, ANP32D, TAS2R14, TBX1, OLIG1, CLDN9, DUSP15, ATAD3A, PRRG3, LRRN4, CXorf38, CDK20, DUX4, FA2H, EVA1C, LOC102724652, SEMA4C, RBPJL, RIMBP3B, KRTAP23-1, PRPS1L1, P2RX6, DOK5, LRRC3, TBC1D3I, ZSCAN5C, CCL23, PPP1R16B, BIRC7, HES7, MAMDC4, TSEN2, KRTAP10-10, PTK6, OCSTAMP, TMEM89, RTL6, ITGB2, TUBA1A, KCNJ4, OR7C1, CGB2, CCM2L, CCDC175, ACTC1, ERMARD, ARHGEF38, ZNF223, F8A2, ZSWIM9, PROB1, POTEJ, RAB27A, DNAAF4, SLC44A4, DNAL4, KRTAP12-4, NOG, SCARF2, KLF15, SBK3, PCP2, DGKG, KRTAP10-6, RENBP, TMEM187, LRRK1, C4orf33, SASH3, ADRA1D, RTL8B, MERTK, SBNO2, PCDHB6, GAGE12B, NPIPA2, GPR173, AXL, CENPVL3, PTGIR, KANTR, CUL9, GNRH2, DSE, CSNK1A1L, SOX18, TTLL8, CACNG7, PAX1, LOC102724197, CXCR3, ERH, KRTAP10-4, TNFRSF6B, OLIG2, CST1, HBE1, SEC14L6, MAML3, DNAJB7, ARHGAP40, CT47A3, ARHGAP4, IMPACT, ZNF333, FAM236A, IL17REL, UPK3A, FAM227B, RAB18, PLEKHH2, SLC17A9, MIOX, SMIM45, GGTLC3, KRTAP10-3, TBC1D3H, DRICH1, CLEC2D, TMEM191B, TSEN15, CCDC106, KRTAP12-2, AP1S3, MT1A, AMELY, TFF3, PDZD4, ZC3H11B, CCDC194, TF, TCTN1, HNRNPA1L3, CA5B, RBBP8NL, LRRC75B, HAS1, TEKTIP1, PNCK, UMODL1, DOK4, LMTK3, SETSIP, CD99L2, CAMK1, PPIAL4D, CD209, CALB1, SYNE4, SACK1C, FMO2, FBXO38, UCHL5, KRTAP10-12, ZDHHC21, NALF2, MAP1LC3B2, ZNF385C, HNRNPA1L2, EBF4, PABPC1L, CENPVL2, USP40, UBASH3A, WFDC3, GDF5, ACTL10, CRYBB3, FOXO6, OSM, EBF1, RAB29, RPS4Y2, CIITA, COL6A2, TGFB2, NKPD1, AVPR2, TAFA5, BBS7, SPATA1, GSC2, INTS6L, TMSB4Y, CCDC17, NHSL2, CFAP57, ATAD3C, TBC1D3F, ASAH2B, MAMLD1, ZNF816-ZNF321P, RIMBP3C, SIGLEC15, FADS2, FRY, NLGN3, SHANK1, NOBOX, ZNF221, ZNF354C, ACSL4, ZBTB14, ACOT9, SPATA25, ASMT, ARHGAP6, IL11, AVP, FNDC11, ASAH2, SIK1, CT47A6, ARVCF, IFT74, PPIAL4H, P2RY4, TMEM191C, HDAC10, TCEAL6, H2AC7, NPTXR, PNMA6F, GATA1, GBX1, SHANK3, CCDC69, IFT122, TAF11L14, NKX2-2, DUSP9, HAVCR2, COPG2, RGL4, SOX6, MCTS2, PPIAL4F, KIRREL2, SNX32, PPIAL4A, RBM45, ANKRD55, IDO1, SYN1, GAL3ST1, LSP1, RAB33A, CT47A5, RNF39, TRABD2A, PLA2G6, CRYBA4, CT47A11, LGALS2, PLA2G3, TTYH1, FAM47C, DMRTC1, TCEAL3, GLUD2, ZNF117, GAS2, NFXL1, PODN, LGI4, WBP2NL, MS4A4E, LRRC37A3, SCLT1, GRAMD4, DNAJC28, MAGEB17, CHRNG, ANO8, CHMP4B, CLTCL1, FATE1, IGLL1, ELFN2, HELZ2, MID1IP1, KIF4B, FAM86B1, TMEM74B, PRG4, C5AR2, CCDC22, IL2RB, WAS, CATSPERH, SSX5, CACNA1A, XPNPEP2, RHCE, NFAM1, RAB6D, HSFX2, CSF2RB, SH3BP1, NCF4, CCDC188, PAQR8, SULT1A2, NTSR1, ZNF865, PDGFB, MT1F, TCEANC, UNCX, SLC2A14, HSFX1, ANGPTL8, SPEF1, FBXW11, P2RY8, NRK, AKR7A3, MLC1, HORMAD2, LRRC74B, ERN2, ZDHHC8, VPREB1, DEFB124, RNF215, THNSL1, KRTAP10-9, SOX10, CRYBB2, RWDD3, COL4A6, NKAIN3, ANGPT2, KCTD17, FRMPD3, ACR, CETN3, LIMS3, TMEM59L, FHOD1, FAM110A, NKAIN4, RTN4IP1, PPP1R3F, PANX2, CT47A1, GALR3, GPER1, KRTAP10-11, C20orf141, PPIAL4C, MPP7, TBC1D3C, POTEI, GYG2, KRTAP12-1, TGM2, KALRN, KRTAP10-1, SLC35G3, PTGR3, IGLL5, TEX13A, SSTR4, ZBTB6, LYST, EIF2S3B, BGN, LDAH, MAP3K10, RIMS3, SATL1, OPN1MW2, SAA2-SAA4, CIMIP2A, XKRX, CORO1A, SRPX2, SYSRN, MYL9, KLHL22, DCPH1, BNC2, TBC1D3D, SCRT2, FKBP1C, BICDL2, DYNLT4, EMID1, MAGEE1, POU5F1B, NLRP2B, LIMS4, HEPACAM, TMEM106B, TNFRSF13C, PCYT1B, JPH2, H3C13, YIPF7, CLDN5, CHRNB3, FAM236B, PPIAL4G, GPR160, MAGEA9B, CD82, ZFYVE28, NAALADL1, B3GALT9, TBC1D3E, EDDM13, DLX3, PBLD, MAGEA4, H2BW1, RAB6C, COL15A1, EIF5AL1, ADGRG2, SLC16A8, ENGASE, SULT1A1, IRS4, PPP1R3D, RIPPLY1, GK, KLK14, SSTR2, RFX4, CACNG6, SOX3, CEACAM16, AK7, C12orf56, EPHB4, FOXS1, PCDH15, MPPED1, SELENOO, SMAD9, SOWAHD, LMNTD1, PNMA6A, MAGEA8
Column: pbio.3001682.s004.xlsx-deseq_TypeIIIvsE4_dn-Unnamed_1
Caption: **S4 Data**  All differentially regulated genes/TEs identified in this study.(XLSX)  Click here for additional data file

Genes (163): TAFA5, PRAMEF17, CCDC25, TMCC1, NKPD1, AOAH, GPR158, ACTL7B, VSTM2L, LRRN4, INPP5J, CCDC77, KCNJ4, SRPK3, HNRNPCL1, R3HDM4, PRAMEF7, SH3KBP1, CHRNA4, LRRC37A3, SYNE4, NOBOX, LIMA1, KPNA7, CCDC92, TSPEAR, ARVCF, DDX43, UPB1, LRRK1, P2RY8, FTCD, ZNF155, SERTAD1, RIMS3, DDI2, PROB1, LILRB3, HIPK4, DLX3, CSDC2, BICDL2, OAF, UBTD1, NANOGP8, KLK14, PLXNB3, ARHGAP40, RASA4, CLEC2D, SEPTIN6, ARMC2, PNCK, TRAM2, CFP, ZSCAN5C, PROSER1, FAM228A, EBF1, SSTR3, BECN2, MYC, PNMA8B, ARL4D, KCNH3, KATNAL1, SYSRN, SERHL2, KRTAP10-6, IL2RB, ZNF280B, CAMTA2, SBK3, TFAP4, FNDC11, SEC14L5, ATAD3C, SGK1, RNF20, PRR14, HNRNPCL4, NLRP13, RAX2, DNAAF9, HSPA12B, PDZD4, EIF2A, ACTL8, SNAI1, RND1, YJU2, UHRF1, GYG1, WDR76, GBX1, CD99L2, NFKBID, TNFRSF12A, PREX1, CCDC22, CDH3, TMEM89, TUBG2, HELZ2, TTYH1, LRRC75B, PDGFB, GARIN5B, ANXA7, BTBD2, PAIP1, GCOM1, ESCO2, PCDH15, HAS3, CELSR1, IL23R, HDAC10, MAP4K2, MAP3K7CL, SACK1E, RNF215, HIF3A, PRKD2, TAF11L14, TMEM150B, DDX59, ZNF296, ZDHHC8, EFCAB10, ELFN2, IGFALS, THNSL1, KRTAP10-1, ZFPM2, POTEJ, RRM2, IRGC, KCTD17, TP53TG3F, SCARF2, C1QTNF6, RNF38, KCNE5, SCYL3, UBOX5, TMEM59L, ING3, CTTNBP2NL, ABHD2, IL11, DNMT1, EVPL, KHDC3L, SLC17A9, FAM209A, ASAH2, CCDC194, TUBB8B, SDE2, CAMK1, CDC42EP5, BMP6
Column: pbio.3001682.s004.xlsx-deseq_TypeIIvsTypeIII_up-Type_II_arrested_versus_Type_III_up-regulated; pbio.3001682.s004.xlsx-deseq_TypeIIvsTypeIII_up-Unnamed_1
Caption: **S4 Data**  All differentially regulated genes/TEs identified in this study.(XLSX)  Click here for additional data file

Genes (837): REX1BD, IFITM2, ARMC10, APOE, KRT10, NEDD8-MDP1, PSMD3, UQCC2, LSM8, SLC22A17, DYNLT1, GAGE12F, ATP5ME, DNAJB2, HSP90AA1, AKAP17A, LSM7, LAMTOR3, HDDC3, REC8, MPC1L, LARGE2, RNF181, MIF, SAMD5, LSM5, COX6C, REEP5, PCSK1N, H2AB2, ZNG1F, DLAT, RPL17-C18orf32, NALF2, ATP5MF, TMEM147, ZSWIM7, POLR2K, DPCD, OR7C1, WEE1, POLR2J, NDUFC2-KCTD14, RAP1A, RPL30, GBA1, FOXC1, ATG10, SNAPIN, ATP6V0C, COX6A1, PTGDR2, SAV1, EGFLAM, MRPL57, ABRAXAS1, TSPY4, RPAIN, RAD51C, RYK, HDDC2, PRIM1, TTLL10, SOAT2, H2BC12L, COA3, TSPAN3, RAB12, ESD, CIMIP2A, C12orf60, MDP1, FNTA, MRPL40, SOX4, GAGE12G, RPA3, LOC128706666, CBARP, GSTO1, MRPL16, CENATAC, MSX2, RPL39, NPIPA3, RPS24, CT47A5, GRIN3B, CEBPB, BIN1, LAMP1, GAGE12D, RPL10L, SCGB3A2, PET100, DUSP15, RIMBP3, TMEM54, H2BC17, UFC1, TAB2, LOC102724334, GSTP1, COP1, TATDN1, PI4KA, RPS8, RPS19, NUDT6, MYL6B, UBE2V2, WASHC3, MCMDC2, MRPL54, H1-10, SMIM10L1, PPP1R14B, COQ3, CNR2, IPMK, TRAPPC2L, PITPNA, RPL35A, TMEM238, CAMLG, PIR, PITX1, HOXB4, TIMM13, PPIH, DUSP9, TMEM120A, TSR3, BLOC1S1, EIF5AL1, CLDND2, BOLA2, SGPP1, PHPT1, UBE3A, TMA7, CST3, FIGNL2, NUDT5, CT47A11, UQCRH, RPL37A, S100A14, SMIM10L2A, TRIM39-RPP21, PFDN5, RPS11, RER1, URGCP-MRPS24, ABHD17C, RPS23, CAPNS1, IRF2BP1, CREB3, RPS13, CTSH, ARL10, TSPY8, TESC, TMEM258, NAA38, CT47A8, TLE1, JOSD2, LATS2, MRPL32, FGFBP2, DYNLL2, CHURC1-FNTB, BRD10, GJA1, CTAG2, RP9, ZNF625, OGFR, TSPY3, MTX1, CT47A6, SNRPN, CTBP1, SNRPD2, PABPC1, MTLN, DHFR, RPL41, ANKRD33B, ZBTB7A, MRPL13, TMEM259, PTH2, PAGR1, KLF5, MICOS13, RPL36AL, MLEC, NDUFS6, FUNDC2, AIF1L, COQ4, NTN5, GNG5, CT47A10, PAGE5, RAB15, NPIPA7, IFT25, H2BC12, KRABD2, ATP5MJ, CLCN7, H2AC17, AGBL5, VAMP8, LIM2, CCT8, POP5, AIMP1, RPS16, RPL21, TMBIM4, BAIAP2L2, VCY1B, TMEM140, IMMP1L, PSMB4, CTDP1, USF2, POLR2I, ALOX5, S100A10, COX7B2, RALGAPA1, RPL28, NOP10, SMYD2, COLEC12, NLK, SNX24, RPL19, PPP3CA, CHRNA5, RPL5, TEX261, HOXC9, NICOL1, H2BC13, DPH6, PLPP1, ERBB2, YBX3, CEBPA, HSD17B10, RPL7, C6orf132, CD53, TSPY10, CISD1, C15orf61, TSPY1, TIMM23, SPTLC2, H3C11, SLA2, PPP1CC, OXCT1, FGF13, SUB1, CKLF, LYSMD1, H4C11, GTF2F2, ZNRF3, MZT2A, SURF2, ST20-MTHFS, UBXN2B, CIAO2A, E2F3, OST4, RPS7, PLBD1, ERN2, HPCA, H2BC9, RAB40AL, PPP2R5A, POLR2H, H2AC14, ZBTB20, GAGE12B, FBXO32, MT1X, GABARAP, FAM241A, DUT, MRPL41, ABHD12, ABRACL, PNKP, PDCD5, TLCD4-RWDD3, YIF1A, MYL12A, TMEM165, GGTLC1, RAB5IF, SFT2D1, NDUFB3, MAGOHB, UBE2S, ATP6V1F, CNPY2, DDRGK1, QTGAL, SNRPF, IER3, POGK, SNURF, POLR2L, TMEM216, HNRNPL, GADD45GIP1, IGFBP7, EXOSC8, RNF39, HSPE1, PGRMC2, C9orf40, PIGBOS1, NSA2, FOXP3, MTHFS, MAPK14, FAF1, TMEM200C, ENOSF1, SLC25A6, RPS18, COPS9, NENF, GDF11, CENPW, FKBP1B, RPS17, TMEM191B, TCEAL8, NDUFC2, EEF1E1, H4C3, GAGE13, RPL18, CD151, RMND5B, RAB18, AAMDC, NDUFB8, ATP5MG, SP5, FXN, UQCR11, WTAP, CBX4, PPP1R42, BRCC3, RPS27L, TSPY2, WWC1, KLHL42, REP15, PGLYRP2, NETO2, NUDT16L1, SMDT1, LAMTOR2, SLC25A5, TPGS1, B3GNT8, EFNA4-EFNA3, LIN28B, RNASEH2B, UQCRB, RPL23, CT47A12, MRPS24, CLEC11A, ZNF628, NOPCHAP1, SYK, RGS5, TMEM191C, ZNF593OS, EI24, MTFP1, HNRNPAB, ATPSCKMT, HSPE1-MOB4, VCF2, RPP21, TMEM126A, RPS21, SDAD1, IPO5, PLEKHH1, POLE4, NNAT, RPS27, DMAC1, SEC61B, C10orf95, RPS26, YDJC, APOOL, ILK, RPL26, ATP5F1B, RC3H2, FABP5, NDUFA13, SWI5, NDUFA1, TM9SF1, RPL36A, NDUFS8, H2BC5, UQCRFS1, ERLEC1, NMU, NDUFA9, SOX18, PRSS23, SOD1, PAFAH1B3, PGAM4, C19orf84, NDUFB1, NUDT1, PRKX, COX7B, CACHD1, TIAL1, C1QL1, FZD8, KCTD3, ATP6V0E1, SAPCD2, NDUFAF2, JTB, MRPS18A, PIGL, PDXP, LOC128706665, MED7, NTNG1, NOL7, GTF2H2, RBX1, MRPS21, CBX7, SEC11C, ZCRB1, HSPD1, LARP6, H2AC12, KGD4, TMSB15B, RPS25, RPL39L, CDH22, C1QTNF5, ATG4D, GTF2H2C, MORC4, MAP4K4, TSPY9, CTSA, NDUFS5, CYSTM1, MRPL55, REEP3, TMEM60, ITPA, RPL13A, ATP5F1E, SMIM26, CKS2, MRPL52, COX6B1, CREBL2, C9orf43, MOV10L1, ATOX1, AKR7A2, MRPL51, SLC35B1, TM4SF5, SYCN, FLVCR1, ORMDL1, COQ5, GLRX5, MIOS, RPL36, ETV2, KHDC1L, PSMB6, NDUFAF8, RPL8, MRPL17, COX7C, SNRPG, BCCIP, FXYD4, TOMM7, TMEM141, ITGB3BP, TXNDC17, NSRP1, RPS28, ELOB, CNFN, ARHGAP5, PTS, MRPS28, DDTL, PAFAH1B1, GDPD2, NRTN, GAGE12H, NBPF19, H2AC20, MT1G, CHCHD7, HEBP2, CGRRF1, NIT2, SMAP1, PHIP, CT47A9, SEC61G, SSBP1, BTBD6, SOX2, TOMM5, PMEPA1, MT2A, COX4I1, ATP5PO, H2AZ2, SUV39H1, TDG, CHCHD1, GAGE12J, COX14, MACROH2A1, DMWD, RWDD1, LIF, OXT, TMEM186, CNIH4, CTAG1A, NDUFV2, CHURC1, UBE2D2, MRPS25, TIMM10, KLK15, ATP5MK, RHOQ, CT47A7, CITED4, TPT1, TSEN15, PSMB3, PAGE2B, TXNL4A, AIRE, SNRNP70, RPL38, NDUFA3, C19orf81, VCY, MKKS, TRAPPC2B, CUTA, ELOC, ENY2, CHMP4A, STARD10, AK4, CTAG1B, ARPC5L, TIMM29, DNAJC19, CSNK2B, ARRDC4, DSE, APRT, MYL5, TAF10, CT47A3, NDUFB9, MARCKS, KHDRBS3, GOSR1, EVA1B, KRTCAP2, OAZ3, LAMA1, NDUFB2, LAPTM4B, PNRC1, TIMM8B, MCTS1, ISCA2, COMMD6, RBPMS, TMEM11, SKA3, TMEM256, CT47A2, MEX3D, SELENOO, GAGE2A, GET4, IL6ST, CIAO2B, LAGE3, COX5A, RGS10, SYPL1, GAGE12E, PDSS1, POLR1H, RBPMS2, CSTB, CTU1, PRPF19, TMEM183A, TFCP2L1, EXOSC1, NOP16, MRPL36, APOC1, CT47A4, NDUFA5, VPS29, TGIF2-RAB5IF, FAM120A, HDGFL1, DYNLL1, GNG10, FMC1, MAP3K8, MRPS18C, RPLP2, FBXO9, COX17, RPL34, PIN4, NEMF, PDCL2, SARAF, ESX1, ROMO1, PKIG, RPS2, RHOV, UQCRHL, ATP5PF, MAP3K13, MAG, FOXC2, HMGN1, UQCR10, BOLA3, RPS10, NACA2, PCBD2, H2AC7, SMIM19, GAGE12C, CKLF-CMTM1, MBD2, THOC7, NXNL1, ITM2B, CDC34, RPS29, MICOS10, NDUFB4, NDUFB6, B3GNT9, PPP1R14A, SPTSSA, KPNA4, SRP19, PHKG1, DYNLT3, SNRPE, CHST11, H2AB3, B3GAT2, DPRX, CISD3, PIGP, SNRPD1, CD74, TRIR, NDUFS4, MPST, TCEA1, NSMAF, GLRX2, MIEN1, PPP2R5D, JUND, ERF, SMIM13, LYSET, IL17D, PANK2, NDUFA12, XAGE3, GSK3A, ABHD17A, SLIRP, SF3B5, ADNP, UBE2T, RBIS, GOLPH3, ZNF837, FBH1, SMIM20, SLC17A5, SLC7A4, COX8A, POLR2F, CT47A1, ALG5, ENC1, RPL18A, SLC12A3, ABHD1, NPC2, NDUFA2, H3C12, TAP1, CALM2, PGP, RNASEK, MRPL33, SEM1, TET1, RPS27A, LSM3, TBCA, APCDD1L, PROM1, GAN, HACD2, UQCC6, TRIM24, SLCO2B1, EEF1AKMT1, GAGE1, COX7A2, EIF4EBP2, SLC6A8, MT1E, C1orf122, MSANTD5, MED31, RPL31, GTF2H5, SAP25, CCDC85B, SNRNP25, MRPL15, PILRA, F8A3, MZT2B, TMEM35B, ZMYM3, ITGB7, RPL35, MBNL3, DGUOK, COXFA4, DALRD3, MYPOP, DPM3, PRPH, COX5B, PWWP2A, SURF1, MRPL11, LSM6, IQSEC2, RPL36A-HNRNPH2, FTHL17, PFN1, CDYL, DNAJC25-GNG10, TMEM160, RNF5, TMEM248, MAP1LC3B2, GAGE10, DNMT3L, EBPL, BOLA2B, FRMPD3, H2AB1, MPZL1, TLCD1, CHCHD10, UBL5, ALG14, MAZ, BPNT2, RPL27, H4C9, RGCC, COX8C, MATN4, UQCRQ, TMEM45B, NAPG, UBXN8, PHYHD1
Column: pbio.3001682.s004.xlsx-deseq_TypeIIvsTypeIII_dn-Type_II_arrested_versus_Type_III_down-regulated
Caption: **S4 Data**  All differentially regulated genes/TEs identified in this study.(XLSX)  Click here for additional data file

Genes (838): RIMBP3, REEP5, CT47A8, NAA38, MTFP1, TMEM35B, COMMD6, NENF, C19orf84, NEDD8-MDP1, TXNDC17, PCBD2, SMDT1, ZSWIM7, ATP5PO, RWDD1, CKS2, ATP5MG, C1QTNF5, PCSK1N, CTDP1, QTGAL, GDPD2, TMA7, DYNLT1, WASHC3, APOE, NDUFA2, DNMT3L, KLHL42, KRABD2, CIAO2B, CD151, TSPY1, FRMPD3, CACHD1, COX7A2, LAPTM4B, RPS17, CNR2, TSPY10, SMIM10L1, RPP21, CT47A1, TM9SF1, SLC25A5, CDYL, NDUFAF2, RPL19, H2BC17, GSK3A, PFDN5, TMEM120A, H2AC19, ATP5ME, PSMB3, MRPS18A, GSTO1, NTN5, ZNF628, TDG, FXN, GTF2H2C, ABHD17A, SCGB3A2, PDXP, LAMTOR3, TMEM165, MAP4K4, MRPL52, CLDND2, PSMB6, ZBTB20, FGFBP2, SMAP1, PTGDR2, TIAL1, RPL36A-HNRNPH2, RAB40AL, LYSMD1, MT2A, LAMP1, TSPAN3, RPL10L, UBE2V2, AKAP17A, DNAJB2, VCY, UQCRH, BPNT2, POLR2K, TPGS1, MRPL41, POLR2J3, RPL38, F8A1, TMEM238, TMEM183A, H2AC7, ZNRF3, SFT2D1, CSNK2B, MRPS21, PPP1R14A, BOLA3, ATP5MF, RPLP2, SELENOO, REP15, PIGL, COX17, SNRPE, ITPA, COX7B2, RPS23, RPS27, TBCA, UBE2S, PAFAH1B3, MAGOHB, ABHD1, PAGR1, GSTP1, OXT, H2BC5, CREBL2, FLVCR1, PPP1CC, BRCC3, GLRX5, RPS29, H3C11, UQCC6, RPL35A, HDDC2, CEBPA, B3GNT8, C6orf132, CLCN7, SNRPG, CISD3, SDAD1, NOP16, F8A3, NETO2, SMIM20, TMEM45B, OST4, TCEAL8, MICOS13, SEM1, RPS24, ATG4D, MPC1L, MYL12A, ZCRB1, ARHGAP5, PGAM4, CDH22, SYCN, CT47A10, SURF1, C12orf60, TIMM10, ERN2, NDUFAF8, OR7C1, NSMAF, KRT10, PTH2, HACD2, ATPSCKMT, GRIN3B, NDUFA12, PIN4, LSM5, GAGE12E, ORMDL1, AGBL5, SAP25, POLR2F, PDCD5, PLEKHH1, THOC7, MAP3K13, CIAO2A, HNRNPL, TFCP2L1, RPL41, NOP10, HSPD1, SF3B5, UQCR11, TLE1, NIT2, SNRNP70, RPL13A, POLR2I, LARP6, NDUFA9, NRTN, GTF2H5, RAB15, PRIM1, TMEM60, H1-10, SYK, CKLF, TET1, FOXC1, FBXO32, SOAT2, JTB, RNF5, TAP1, NSRP1, CBX4, SMYD2, GAGE12D, HSPE1, NDUFS4, ATP5MJ, CST3, TIMM8B, COQ3, CHURC1, GAGE12G, GAGE2E, SMIM19, CT47A12, H2BC9, RPL35, ELOC, PAFAH1B1, NDUFC2-KCTD14, ISCA2, CT47A6, H2AC18, FNTA, RER1, DNAJC25-GNG10, GAGE10, AAMDC, SGPP1, MRPS18C, UQCRQ, CNIH4, RPA3, PPP1R14B, CALM2, CKLF-CMTM1, LSM3, SNAPIN, ARPC5L, NACA2, HDGFL1, TATDN1, NDUFA1, RMND5B, DSE, MRPL57, H2AB2, GTF2H2, PRPF19, BLOC1S1, MCMDC2, PNRC1, COP1, FXYD4, TOMM7, CTBP1, RPL31, FZD8, IMMP1L, TSEN15, COX5B, CT47A4, GGTLC1, H2AB1, PPIH, TMEM259, PSMD3, AIF1L, RPS25, CGRRF1, TAF10, FOXP3, TMEM256, CEBPB, KLF5, ZMYM3, SEC11C, RPS13, ALG14, ILK, TPT1, COX7B, RPL27, LIM2, TM4SF5, MZT2A, MED31, CAPNS1, PANK2, SAMD5, IL6ST, TMEM200C, SYPL1, MRPL33, ENC1, ESD, NICOL1, MSX2, AK4, TMEM11, TLCD1, LIF, NLK, RPL17-C18orf32, CT47A7, CDC34, IL17D, NUDT5, RAB12, CISD1, VAMP8, TSR3, SLC35B1, FABP5, SOX18, TMEM248, ARMC10, PIGBOS1, LAMA1, COX8A, MRPS25, RGCC, COQ4, REC8, GAGE12F, LAGE3, PAGE5, TMEM140, MIOS, BOLA2B, C9orf40, MORC4, DUSP15, YBX3, LIN28B, CTAG2, ABRACL, CTSH, MIF, SMIM13, SLC6A8, MKKS, EEF1AKMT1, UBL5, KPNA4, DGUOK, VCF2, DNAJC19, PPP2R5D, MTX1, REEP3, SOX2, TAB2, BTBD6, NXNL1, POLR2H, XAGE3, HPCA, SSBP1, TLCD4-RWDD3, FTHL17, ITM2B, CIMIP2A, CT47A3, LYSET, H4C3, MPST, COX6A1, JOSD2, ENOSF1, UBXN2B, FOXC2, DALRD3, ZNF625, APRT, SKA3, APOC1, C9orf43, IER3, MBD2, RP9, PPP1R42, RPS7, COX8C, RGS5, BCCIP, ZNG1F, OGFR, PITX1, MRPL17, FIGNL2, COX6C, POLR2L, FBH1, ATP6V1F, HEBP2, NDUFB8, TEX261, ARRDC4, WEE1, UBXN8, C15orf61, SNRPD2, PSMB4, DMWD, PNKP, IRF2BP1, PFN1, PWWP2A, TMBIM4, SNX24, NDUFB2, AIRE, UBE2T, TRIR, NEMF, REX1BD, MRPS28, CTU1, ALG5, CREB3, APOOL, NAPG, IQSEC2, NMU, RPL39, CHURC1-FNTB, SLC17A5, RPL30, TRIM39-RPP21, PDSS1, PRPH, USF2, PGRMC2, RBPMS, TGIF2-RAB5IF, POLE4, RYK, SRP19, MCTS1, MLEC, MTHFS, KHDC1L, APCDD1L, UBE3A, CTAG1B, CENPW, ARL10, MTLN, TSPY2, MEX3D, DYNLL1, DPM3, BAIAP2L2, TRAPPC2B, MOV10L1, TTLL10, NPC2, RPL26, OAZ3, ATP5F1B, CLEC11A, ADNP, GAN, TMEM216, C19orf81, CHCHD1, TXNL4A, RPL23, RPS16, MPZL1, RBPMS2, RPS18, JUND, ERLEC1, BIN1, ERBB2, NUDT6, MZT2B, B3GAT2, CBX7, UQCRHL, HSD17B10, GADD45GIP1, RALGAPA1, SLA2, RPS8, RNF39, PAGE2B, MACROH2A1, MT1X, LARGE2, MRPS24, PIGP, COA3, WWC1, ESX1, GAGE2A, TSPY3, SAV1, MRPL55, SUV39H1, NSA2, NDUFV2, RHOQ, MRPL54, GAGE1, PHKG1, SOD1, DYNLL2, RPS10, WTAP, HSPE1-MOB4, MBNL3, KHDRBS3, GAGE12J, HDDC3, PMEPA1, MAG, SLC22A17, E2F3, C1QL1, ABHD12, LSM8, GABARAP, FAM120A, SMIM26, H2BC12, CHCHD7, KLK15, UQCC2, NBPF19, MARCKS, RPL36AL, FKBP1B, NDUFA3, EVA1B, COX4I1, CSTB, SLC7A4, COX5A, UFC1, CTSA, TIMM29, NBL1, RPL18A, ATP5PF, RPL21, ATP6V0C, MYL5, DDTL, PKIG, TMEM160, SAPCD2, SARAF, GAGE12C, TCEA1, CCT8, RPS21, NPIPA3, NDUFC2, RPL18, NDUFB6, TMEM54, POGK, H4C9, NDUFB1, SLC25A6, EXOSC1, PILRA, DYNLT3, TMEM147, RPS26, AHRR, GNG10, HOXB4, RPL34, ROMO1, TIMM13, DLAT, HNRNPAB, H4C11, LSM6, DHFR, MED7, PLBD1, UQCR10, POLR2J, ELOB, SPTLC2, CUTA, PPP3CA, GAGE12H, GNG5, ETV2, DPRX, PLPP1, RAD51C, CD74, SEC61G, H2BC13, GBA1, DPCD, STARD10, PIR, POLR1H, RPS28, CHMP4A, TMEM191B, RPS27A, MRPL15, TMEM191C, RHOV, ATG10, SLCO2B1, PRKX, TSPY9, ANKRD33B, MRPL11, SWI5, H2AZ2, RAP1A, SNRPN, CHRNA5, ATOX1, DPH6, PABPC1, BOLA2, PI4KA, CD53, S100A14, HOXC9, PET100, RPL36, RNASEK, MRPL16, RC3H2, MATN4, SOX4, RPS2, ALOX5, ERF, NDUFS6, NDUFS8, TRIM24, H2AB3, LATS2, NDUFS5, PRSS23, NUDT1, CNFN, MRPL40, IPO5, RPL7, RPL36A, RPL5, GTF2F2, RPS11, MDP1, DDRGK1, DUT, RPL39L, MT1E, DUSP9, RPL37A, MYL6B, SUB1, NOPCHAP1, ATP5F1E, CBARP, SURF2, FUNDC2, GET4, COLEC12, MRPL32, SP5, MT1G, RGS10, IFT25, MYPOP, MRPL13, C10orf95, SNRNP25, PGP, YDJC, EIF5AL1, COX6B1, RPL28, COX14, PDCL2, MIEN1, LSM7, PROM1, IFITM2, SNURF, SLIRP, H2AC17, PGLYRP2, CENATAC, FAM241A, AIMP1, EGFLAM, RPS27L, CYSTM1, H2BC12L, TRAPPC2L, NTNG1, GOLPH3, LAMTOR2, NALF2, EBPL, MAZ, RPAIN, TMEM258, RBIS, RNF181, RAB5IF, ENY2, CTAG1A, EI24, EXOSC8, CNPY2, FMC1, BRD10, MAP3K8, NNAT, SEC61B, MRPL36, ABHD17C, SNRPF, KGD4, B3GNT9, VCY1B, MAPK14, SMIM10L2A, NDUFA5, PTS, KRTCAP2, HMGN1, GDF11, TOMM5, NOL7, POP5, NPIPA7, EEF1E1, CT47A2, ABRAXAS1, RPL8, CT47A11, UQCRB, NDUFB4, PHPT1, ZNF837, CT47A9, TMEM186, ZBTB7A, FBXO9, TESC, CHCHD10, TMEM126A, CT47A5, IGFBP7, RAB18, EIF4EBP2, NDUFB9, GOSR1, IPMK, TMEM141, GJA1, PHIP, PHYHD1, SPTSSA, ATP6V0E1, H3C12, KCTD3, GAGE13, H2AC20, TIMM23, UBE2D2, COQ5, NDUFA13, ITGB3BP, ATP5MK, TSPY4, H2AC12, VPS29, SNRPD1, RBX1, RNASEH2B, GLRX2, RPS19, DMAC1, COX7C, COXFA4, PITPNA, NDUFB3, SLC12A3, ST20-MTHFS, CCDC85B, CHST11, FAF1, AKR7A2, MICOS10, CITED4, TAS2R14, MRPL51, TSPY8, MAP1LC3B2, OXCT1, UQCRFS1, FGF13, PPP2R5A, TMSB15B, S100A10, YIF1A, ITGB7, HSP90AA1, CAMLG, COPS9, NUDT16L1, H2AC14, URGCP-MRPS24, C1orf122
Column: pbio.3001682.s004.xlsx-deseq_TypeIIvsTypeIII_dn-Unnamed_1
Caption: **S4 Data**  All differentially regulated genes/TEs identified in this study.(XLSX)  Click here for additional data file

Paper: PMC9246109 (part 8 of 9)
